Paper: PMC8632062
Source: Rummagene, which extracts columns of genes from supplementary tables. Genes are given as human symbols even where the study used another organism, and not in the table's order.

Column: DataSheet1.xlsx-Table_S2-Table_S1_5mC_regulators_enrolled_in_this_study; DataSheet1.xlsx-Table_S3-Table_S3_CNV_frequency_of_5mC_regulators_in_TCGA_LUAD_patients; DataSheet1.xlsx-Table_S4-Table_S4_Survival_analysis_of_m6A_regulators_in_TCGA-LUAD; DataSheet1.xlsx-Table_S5-Table_S5_Correlation_among_5mC_regulators; DataSheet1.xlsx-Table_S5-Unnamed_1; and 1 more
Caption: Click here for additional data file
Genes (21): DNMT1, DNMT3A, DNMT3B, MBD1, MBD2, MBD3, MBD4, MECP2, NEIL1, NTHL1, SMUG1, TDG, TET1, TET2, TET3, UHRF1, UHRF2, UNG, ZBTB33, ZBTB38, ZBTB4

Column: DataSheet1.xlsx-Table_S6-Table_S6_Network_edge_of_5mC_regulators
Caption: Click here for additional data file
Genes (19): DNMT1, DNMT3A, MBD1, MBD2, MBD3, MBD4, MECP2, NEIL1, NTHL1, SMUG1, TDG, TET1, TET2, TET3, UHRF1, UHRF2, UNG, ZBTB33, ZBTB4

Column: DataSheet1.xlsx-Table_S6-Unnamed_1
Caption: Click here for additional data file
Genes (20): DNMT1, DNMT3A, DNMT3B, MBD1, MBD2, MBD3, MBD4, MECP2, NEIL1, NTHL1, SMUG1, TDG, TET2, TET3, UHRF1, UHRF2, UNG, ZBTB33, ZBTB38, ZBTB4

Column: DataSheet1.xlsx-Table_S11-Table_S11_246_DEGs_between_three_5mCclusters
Caption: Click here for additional data file
Genes (244): ABHD14A, ACTR2, AHNAK, ALYREF, ANAPC1, ANAPC11, ANAPC7, ARF5, ARHGEF39, ARHGEF6, ASAP1, ASF1B, ATP5ME, AURKA, AURKAIP1, AURKB, BIRC5, BOLA2B, BTBD9, C11orf98, C12orf43, C19orf53, C1orf116, CACNA2D2, CCDC59, CCNA2, CCNB1, CCNB2, CCNF, CCNK, CCT5, CCT7, CDC20, CDC25C, CDC45, CDCA3, CDCA4, CDCA5, CDK1, CDKN3, CDT1, CDV3, CENPA, CENPN, CENPW, CEP55, CFAP221, CHAF1A, CKS1B, CLPP, COPE, CRY2, CTU2, DDX55, DENR, DHX36, DKC1, DNAJC4, DSCC1, E2F1, EIF2B1, EIF2S2, EIF4A3, ELF1, ELN, EME1, ENOPH1, ESPL1, EXOSC4, FANCG, FARSB, FBXL15, FEN1, FOXM1, GADD45GIP1, GALK1, GAPDH, GINS1, GINS2, GMNN, GNB4, GNPTG, GPN3, GSK3B, GTSE1, H2AZ1, HAGH, HJURP, HMGA1, HNRNPL, HROB, HSPD1, IQGAP1, ISY1, KIF18B, KIF20A, KIF2A, KIF2C, KIF4A, KNOP1, KNSTRN, KPNA2, LMNB2, LSM7, LYAR, MAD2L1, MCM4, MCRIP1, METTL2A, MIX23, MRPL20, MRPL27, MRPL28, MRPL3, MRPL37, MRPL47, MTARC2, MTCH2, MTFR2, MTHFD2, MYBL2, MYCBP2, MZT2B, NCBP1, NDUFAF8, NDUFB11, NEK2, NICN1, NOP56, NOP58, NUF2, NUP37, NUP50, NUP85, NUP98, OLA1, ORC6, PA2G4, PACC1, PAICS, PAK1IP1, PAK2, PARK7, PARL, PBK, PCLAF, PCNA, PCYT1A, PDSS1, PGAM5, PIK3R4, PIMREG, PKMYT1, PLA2G2C, PLK1, PNO1, POC1A, POLE3, POLR3K, PPIF, PPM1G, PRPF19, PSMC3IP, PSMC4, PSMD14, PSRC1, PTBP1, PTGES3, PTTG1, PUSL1, PYCR1, PYM1, RACGAP1, RAD51, RAN, RANBP1, RASSF7, RECQL4, RFC2, RFNG, RMI2, RNASEH2A, RNF168, RNGTT, ROGDI, RPN1, RPP25L, RPS6KA2, RRM2, RUMY4, RUVBL1, SDHAF2, SELENOH, SELENOW, SERINC1, SKA3, SLBP, SLC12A6, SLC22A3, SNRPA1, SON, SPAG5, SPC24, SPC25, SPTLC1, SRSF9, TACC3, TAF10, TBC1D2B, TBC1D5, TIMCC, TIMM13, TK1, TMEM106C, TMEM258, TNS2, TOMM40, TPI1, TPRKB, TRADD, TRAIP, TRIP13, TROAP, TUBA1B, TUBA1C, TUBG1, UBE2C, UBE2J2, UBE2N, UBE2S, UBE2T, UHRF1, UNG, UQCC3, UQCC4, UTP18, UTP6, VAMP2, VPS33A, YIF1A, ZBTB4, ZNF106, ZNF511, ZWINT

Column: DataSheet1.xlsx-Table_S14-Table_S14_Prognostic_analysis_of_103_5mC_phenotype-related_genes_using_a_univariate_Cox_regression_model
Caption: Click here for additional data file
Genes (102): ABHD14A, ACTR2, ALYREF, ARHGEF6, ASAP1, ASF1B, AURKA, BIRC5, BTBD9, C12orf43, CACNA2D2, CCNA2, CCNB1, CCT5, CCT7, CDC20, CDC25C, CDC45, CDCA3, CDCA4, CDCA5, CDK1, CDKN3, CENPN, CEP55, CFAP221, CKS1B, CRY2, DENR, EIF2S2, ESPL1, FARSB, FEN1, FOXM1, GAPDH, GTSE1, H2AZ1, HAGH, HJURP, HMGA1, HNRNPL, HSPD1, KIF20A, KIF2C, KIF4A, KNOP1, KNSTRN, KPNA2, LMNB2, LYAR, MAD2L1, MCM4, MTFR2, MTHFD2, NCBP1, NEK2, NICN1, NUP37, NUP50, OLA1, PA2G4, PAICS, PAK2, PBK, PCLAF, PIMREG, PKMYT1, PLK1, PPM1G, PSMC4, PTBP1, PTGES3, PTTG1, RACGAP1, RAD51, RAN, RANBP1, RNF168, ROGDI, RRM2, RUVBL1, SELENOW, SKA3, SLBP, SLC22A3, SNRPA1, SPAG5, SPC25, SRSF9, TACC3, TK1, TOMM40, TPI1, TUBA1B, TUBA1C, UBE2S, UBE2T, UHRF1, UNG, VAMP2, ZBTB4, ZWINT
